Paper: PMC10046116
Source: Rummagene, which extracts columns of genes from supplementary tables. Genes are given as human symbols even where the study used another organism, and not in the table's order.

Column: biomolecules-13-00526.nxml--Community
Caption: have been found associated to Alzheimer disease in previous studies [77,78,79,80,81,82,83,84,85,86,87,88,89,90,91,92,93,94,95], as reported in **Table 4**  Out-degree and possible relations to Alzheimer disease in the literature, for the top-10 TFs from communities Hs|12 (over-expressed in control and under-expressed in Alzheimer) and Hs|13 (under-expressed in control and over-expressed in Alzheimer)TF ( ψ )YWHABBTN3A3PARP14TRIM25STAT1CGGBP1SREBF2PARP9ZBTB38PICALM
Genes (10): SRA1, XRCC6, HNRNPK, CPEB1, ACTR6, SUPT16H, NUCLEOLIN, SNW1, RBMX, HINT1

Column: biomolecules-13-00526.nxml--Unnamed_3
Genes (10): YWHAB, SREBF2, STAT1, PARP9, PICALM, TRIM25, ZBTB38, CGGBP1, PARP14, BTN3A3
